Paper: PMC4517955
Gene lists read by software from the paper's tables and supplementary files (Rummagene). Names were converted to human gene symbols, whatever the organism studied; row order is not kept.

Column: peerj-03-1102-s002.xlsx-Ark1-ID
Caption: Data on exercise form during follow-up  Click here for additional data file
Genes (18): PSMD1, RPS29, RPS20, RPS27, RPS19, RPS15, HTR1E, RPS5, RPS13, RPS25, RPS24, RPS16, RPS26, RPS23, RPS21, RPS18, FAU, RPS28
